Paper: PMC6120620
Source: Rummagene, which extracts columns of genes from supplementary tables. Genes are given as human symbols even where the study used another organism, and not in the table's order.

Column: supp_gr.234062.117_Supplemental_Table_S3.csv--Gene
Caption: Supplemental Material
Genes (137): LHX8, ALG6, RASA2, TMEM87B, RADIL, NFKBIZ, BMPR1A, CCPG1, PIGN, CD58, PILRB, FGFR1, ULBP2, SIAE, MFSD2A, TMEM168, PLAUR, ATP2B4, CDH2, ATRN, PDIA5, EBF1, CFAP61, MAGEA3, ADAM15, IGFBP7, ELOVL1, MED13L, TMX3, NCSTN, VANGL1, PGAP1, TRPM1, RCN3, HHEX, CHSY1, TNFSF9, CERS6, GPHRA, C1GALT1C1, HYAL2, GYG2, ALCAM, BTN2A1, ZBED5, HACL2, COL6A1, CTNNA1, SFRP1, CCN2, GADD45B, SLC16A6, ECE1, CTSF, STIM1, NPIPB5, UGT8, NUCB2, ITGB5, SYNE1, AMOTL2, DPY19L3, FABP7, TNFRSF10B, ERAP1, GOLT1B, NUCB1, ADGRG6, OSMR, PMEPA1, ABCA5, GPHRB, QSOX1, RXRG, NOTCH2, PORCN, IFI30, LRP12, SIL1, FAM167B, SLC38A9, SERPINH1, SLC6A6, BMP8B, CDH19, MFSD8, RHBDF1, ADM, TTC14, TMEM209, DST, LAMB2, DRAM1, MBTPS2, LRGUK, SMAD3, ITGA6, SLC35G2, GALNT3, PLPP1, ENDOD1, ADGRE5, PIEZO1, ALG12, TRIM63, TMUB2, SEC61A2, CSAG1, OPRD1, AHNAK, CLK4, PIGG, SUCO, CDC50A, NPIPB11, MMP20, ADAMTS1, LMAN2L, HYOU1, LAT, KIAA1549L, THBS1, ELMOD2, SLC7A2, CD70, ABCC1, EHD2, KIRREL1, DCT, FBXO34, TYW1, APLP2, STK32A, GAA, HEG1, BLTP1, EFHC1
